Gene lists read by software from the paper's tables and supplementary files (Rummagene). Names were converted to human gene symbols, whatever the organism studied; row order is not kept.

Genes (58): ABCB1 ABCB11 ACACA ADORA1 ADORA3 AKT1 ANXA1 APP AR BCL2L1 CASP1 CASP3 CCR1 CCR3 CDK2 CYP1A2 EGFR ESR1 F3 FGF2 HSP90AA1 HTR1A IL1B IL2 IL6 JAK1 LPL MAPK1 MAPK14 MAPK8 MME MMP9 MTOR NFKB1 NFKB2 NOS2 NR3C1 PDE5A PIK3CA PIK3CG PIM2 PPARG PRSS1 PTGDR2 PTGES PTGS2 PTPN1 PTPN22 RORC S1PR1 SIRT1 STAT3 STS SYK TNF VCAM1 VDR VEGFA
Column: Table2.docx-1-Symbol
Caption: Click here for additional data file

Paper: PMC9471259
